Source: Rummagene, which extracts columns of genes from supplementary tables. Genes are given as human symbols even where the study used another organism, and not in the table's order.

Genes (19): ACTB CCT3 EEF1A1 ENO1 GAPDH HSP90AB1 HSPA8 LDHB PGK1 PKM PSMB4 RPL13 RPL13A RPL3 RPL8 SLC25A3 SNRPB UBB XRCC6
Column: gkn073.nxml--Gene
Caption: each intron, and 367 clones carried available inserts, which represented 117 possible branch sites (**Table 3**)  Analyzed introns and observed branch pointsACTBALODCCT3EEF1A1ENO1G22P1GAPDHHSPA8HSPCBLDHBPGK1PKM2PSMB4RPL13RPL13ARPL3RPL8SLC25A3SNRPBUBB

Genes (12): COL5A1 F9 FBN2 HEXB ITGB4 L1CAM LCAT LIPC NF2 NPC1 TH TSC2
Column: gkn073.nxml--Gene_and_intron

Paper: PMC2367711
